Paper: PMC8643204
Source: Rummagene, which extracts columns of genes from supplementary tables. Genes are given as human symbols even where the study used another organism, and not in the table's order.

Column: ijgm-14-9117.nxml--Gene_Symbol
Caption: glycerol-3-phosphate acyltransferase, mitochondrial (GPAM) turned out to be the core genes (Figure 6C and **Table 3**)  The Core Genes in the PPI NetworkMBOAT1AGPAT4AGPAT3AGPAT1GPAM
Genes (5): AGPAT1, AGPAT4, MBOAT1, AGPAT3, GPAM
